Paper: PMC10970511
Source: Rummagene, which extracts columns of genes from supplementary tables. Genes are given as human symbols even where the study used another organism, and not in the table's order.

Column: ijms-25-03265.nxml-Table_2-Gene_Down
Genes (10): WDR76, CYP26B1, LPCAT1, MCM10, CYP26A1, GNAO1, SPP1, DTL, IFNGR1, STEAP4

Column: ijms-25-03265.nxml-Table_2-Gene_Up
Genes (10): THRSP, SERPINA1, FGF21, C2CD4A, SNORC, C2CD4B, DDAH2, PIWIL2, FUT1, SLCO4C1

Column: ijms-25-03265.nxml-Table_5-Names
Genes (11): ABCC4, SLC22A1, ABCG2, ATP8B1, SLCO1B3, ABCC3, SLC22A7, SLC22A9, SLCO2B1, ABCB4, ABCB1

Column: ijms-25-03265.nxml-Table_6-Gene_Symbol
Genes (10): CYP2C19, CYP2C9, CYP3A4, CYP2C8, CYP1A1, CYP3A5, CYP26B1, CYP2E1, CYP26A1, CYP1A2
